Gene lists read by software from the paper's tables and supplementary files (Rummagene). Names were converted to human gene symbols, whatever the organism studied; row order is not kept.

Genes (5): CRP IL17A IL6 MPO PRB1
Column: Table_5.docx-0-UC
Caption: reflect disease activity in CD and UC patients are presented in Supplementary Tables S4, **S5**  Click here for additional data file

Paper: PMC9780073
